Paper: PMC8867054
Gene lists read by software from the paper's tables and supplementary files (Rummagene). Names were converted to human gene symbols, whatever the organism studied; row order is not kept.

Column: main.nxml--Gene_symbol
Caption: Fig. 1B shows that DNs from HD and PD patients form two different clusters. **Table 3**  Top10 up- and down-regulated differentially expressed genes in PD DNs compared to HD DNsHOXB9HOXA7ALDH1A1POSTNC1QTNF7HSPB7KANK4ISLRTBX1TBX18GFAPHLA-DRB1CD34AQP4CPCFBPXDNLCOLEC11IFI27COMT
Genes (20): ALDH1A1 AQP4 C1QTNF7 CD34 CFB COLEC11 COMT CP GFAP HLA-DRB1 HOXA7 HOXB9 HSPB7 IFI27 ISLR KANK4 POSTN PXDNL TBX1 TBX18
